Paper: PMC7053231
Source: Rummagene, which extracts columns of genes from supplementary tables. Genes are given as human symbols even where the study used another organism, and not in the table's order.

Column: CNS-26-297-s005.xlsx-Sheet1-Table_S2_Gene_expression_comparison_of_GSE68029
Caption: The differentially expressed genes were sorted by their fold changes (Figure 1A‐C, and Tables **[Link]**)  Click here for additional data file
Genes (530): GRK6, CDC42BPB, CDC42BPA, HIPK1, DAPK3, ABL2, MKNK2, TK2, CAMK4, NPR1, EPHB1, PTK2B, CAMKK2, FASTK, MAP3K12, MAPK7, DYRK1A, MAP2K5, HCK, AXL, TAOK1, GALK2, PIM3, MAST2, TRIM28, SRPK2, DAPK1, RIPK2, UCKL1, JAK3, IKBKB, PRKACB, MATK, KSR2, PRKCE, PANK1, UCK1, BMX, NTRK1, AK3, TIE1, CDK10, PAK3, CSNK1G3, KSR1, TPK1, PIP5K1C, PRKACA, PIK3CG, MVK, DTYMK, TRRAP, CDKL3, CALM1, PRKACG, PRP4K, PRKG1, MAPK3, PRPS1, CDKL2, MRC2, HK1, MAP3K8, INSRR, ITPKA, CHKA, PFKFB2, MAP4K4, LTK, GUCY2D, HSPB8, CAMK2B, TGFBR2, NEK6, DDR2, EPHA10, CDKL1, NEK11, FER, CSNK1G1, TTBK1, FYN, SLK, GRK5, DAPK2, AMHR2, CAMK1G, MARK2, MAP2K4, EPHA7, PFKL, BRAF, TEX14, LATS1, CAMK2G, PAK6, FLT4, MAPKAPK2, NME7, LYN, MARK1, ULK2, WEE1, TRPM6, TRIB3, PIK3CD, PRKD1, EIF2AK3, PLK2, PIM2, MASTL, MYO3B, PNCK, MYLK, STK36, MAPK1, CDC7, BMP2K, EPHA6, RPS6KA2, CDK7, PRKCH, BMPR1A, BUB1, AK7, LATS2, PRKX, PRKCQ, TNK1, RNASEL, NEK9, TAOK3, ROS1, ETNK2, ACVR1B, FES, MADD, DGKD, PANK4, ULK1, CILK1, PTK2, PLK4, AKT1, FGFR1, STK31, TTN, PIP5KL1, NTRK2, MAP3K2, PRKG2, BTK, NME3, GUK1, MAST3, BMPR2, MKNK1, STK32C, CAMKK1, STK16, PFKFB3, MAST4, NRK, PLK1, DGKZ, MAP3K3, CDK6, TXK, GSK3A, CSNK1A1, FGFR4, CAMK1D, ALK, CSNK2A1, MAP2K6, GNE, MAPK8, PAK4, HUNK, MAP4K5, EPHA1, MAPK13, ITPKB, PHKA2, STK24, LMTK2, STK39, SIK2, PIK3R4, NPR2, HK2, CAMK1, PDK3, NEK1, FN3KRP, PAK1, ITPK1, ATM, DGKA, ERBB2, ADPGK, CHEK1, PMVK, PASK, STK38L, GRK4, TEK, ACVR2B, MAST1, STK10, ROCK1, GUCY2C, MAP2K1, PDGFRB, PIM1, AK1, PXK, NEK2, CDK2, PRKD3, PGK2, CERT1, MAPK9, NME1, ACVR1C, TK1, IRAK4, UGP2, MAP3K6, DGKK, NTRK3, DGKB, TRIB2, BUB1B, YES1, CKMT2, STK17B, PKN2, TGFBR1, LMTK3, TESK2, ROR2, IRAK1, DGKH, NEK3, PFKP, ALPK2, EPHA3, GSK3B, MAP3K11, BRD2, EPHA5, AURKB, NME4, CAMK2N1, AKT3, PKN3, TYRO3, TLK2, IKBKE, LIMK1, MAPK14, SRC, NEK4, UHMK1, MAP3K5, MAP3K10, CASK, PKLR, PHKG2, RPS6KA3, RIOK2, ETNK1, FCSK, ERN1, LIMK2, STK11, MAP4K3, FLT1, MAPKAPK5, RIPK4, BLK, PIP5K1B, TAF1, AK2, CHKB, CDK8, PIK3CB, ATR, RBKS, KDR, PDGFRA, MYLK2, ALPK1, AAK1, HIPK3, MAK, PANK3, GUCY2F, CDK4, RPS6KB1, CHUK, MST1R, PRKAA1, DYRK1B, RPS6KB2, CSNK1G2, PRKRA, ADK, CDK9, NEK7, PDK2, PINK1, RPS6KA1, PRKCD, HK3, RPS6KA6, TRIM33, PTK7, MAPK11, ACVRL1, CAMK2D, JAK2, PAK2, PRKAR2A, KHK, RAF1, ABL1, CSNK1D, MAP3K20, SPHK1, SGK2, LCK, FGFR2, FGR, RPS6KL1, PHKB, RPS6KC1, PDK1, ILK, PRKCI, EPHB3, DCK, DYRK3, ERBB4, TNIK, AURKC, RFK, STK25, PANK2, BRD3, LMTK1, INSR, VRK2, BCKDK, TESK1, IRAK3, CLK3, HKDC1, MAPK12, GAK, MAP4K2, PDIK1L, CERK, ZAP70, KIT, EPHA8, IPMK, HASPIN, PRKAA2, RIPK3, MAP2K7, PKN1, EIF2AK4, IGF1R, PGK1, CDKN3, CKB, CDK5R1, TAOK2, STK17A, SYK, HIPK4, SRMS, PACSIN1, PAPSS1, SNRK, PRKCZ, DGKG, ADCK2, NME5, TYK2, PRKD2, STK3, MUSK, STK32A, PDPK1, STYK1, RIOK3, MAPK6, PKMYT1, RIOK1, CHEK2, PRKDC, WHR1, BCR, PLK3, DMPK, FGFR3, VRK1, PIK3C3, PFKFB4, TBK1, PCK1, STK32B, ADCK1, NAGK, MARK3, CKM, MAPK4, ADCK5, EGFR, GALK1, FN3K, BRD4, STK33, MAP2K2, RYK, ALPK3, CSNK2A2, CLK2, PFKFB1, PDK4, PHKA1, ROCK2, BRDT, AK5, XYLB, FLT3, SCYL1, RET, OBSCN, ROR1, DYRK2, DGKQ, CDKL5, MET, VRK3, PDXK, UNK, GRK7, ITPKC, DBF4, LRRK1, TRPM7, ACVR1, NME6, STK38, EPHA2, ITK, TTBK2, PSKH1, OXSR1, TLK1, RPS6KA4, EPHA4, CLK4, EPHB4, TP53RK, SPHK2, PIP5K1A, ERBB3, CAMK2A, HIPK2, MAP4K1, DGUOK, JAK1, STK4, GCK, TRIO, NEK8, MAPKAPK3, NLK, CSK, PFKM, PRKCG, MARK4, TAF1L, MAP3K4, PRKCA, DGKI, PIK3CA, FRK, TNNI3K, TRIB1, CLK1, TTK, CDK5, MAP3K1, MAPK10, DCAKD, MYO3A, RPS6KA5, RIPK1, MAP3K7, STK35, GRK1, PSKH2, MAP3K9, TEC, MOS, LRRK2, MERTK, DGKE, IRAK2, PHKG1, PTK6, AKT2, EPHB6, MAP3K14, PCK2, GK2, MELK, DYRK4, PRPS2, GK, MAP3K13, EPHB2, SRPK1, CSNK1E

Column: CNS-26-297-s006.xlsx-Sheet1-Table_S3_Gene_expression_comparison_of_GSE113149
Caption: The differentially expressed genes were sorted by their fold changes (Figure 1A‐C, and Tables **[Link]**)  Click here for additional data file
Genes (536): GUCY2D, FGFR1, TNNI3K, CDK19, LYN, PAK1, PRKCQ, RPS6KL1, CAMKK2, MAP2K3, IRAK2, TRIB2, MAP3K3, HASPIN, PIP5KL1, MKNK1, TESK2, AKT3, MAPK7, IKBKB, PFKL, ETNK1, NME2, STK17B, PTK2, GRK1, FLT1, NME1, BCR, UCK2, GRK3, MST1R, RIOK1, KSR2, PHKG1, EEF2K, MET, SNRK, PRKCZ, PIK3C3, CSNK2A1, PDPK1, AMHR2, CDKL1, PSKH1, UGP2, PANK3, CAMKK1, RYK, NME7, PMVK, ROS1, PIP5K1B, TAF1L, TP53RK, RIPK4, NEK8, NME5, CSNK1G2, MAPK1, TBK1, MAST2, CLK2, FYN, INSR, CLK3, NEK1, SYK, FGFR2, SMG1, CERT1, MAP2K2, PKN3, DGKI, PRKX, PLK4, RIPK1, ADPGK, HIPK3, PASK, IPMK, IRAK1, CDK8, CSNK1A1, FER, FCSK, PTK2B, BTK, BMPR2, PKM, STK38L, GRK5, FN3KRP, RPS6KA4, PRKD2, MADD, GSK3A, MAPK11, DYRK3, DGKK, CDK5, STK33, PRKRA, TRIB3, MAPK6, PKN2, MAP3K5, PAK6, PRKACG, CAMK1D, UCK1, GUK1, PDIK1L, PKMYT1, SRC, PIP5K1A, LMTK2, HSPB8, EPHA3, DMPK, GSK3B, CILK1, CDK4, CHKB, MAP3K6, OBSCN, CIT, SRMS, DGUOK, COQ8A, AK1, ALPK3, CDK9, MAP4K2, NTRK1, OXSR1, CDKL5, TGFBR2, TAF1, CASK, MERTK, NME3, ANKK1, NEK3, ITPKA, TRIB1, BRD3, PGK2, STK4, ROCK1, TEC, CSK, UNK, HK2, CDK11A, MAP3K13, FGR, MASTL, CDK18, TTN, CDKL4, MYO3A, NLK, BMX, WHR1, AAK1, IKBKE, CSNK1D, CAMK2G, DGKA, ROR2, HIPK2, MAP3K9, PHKA2, TRIM33, CSNK1A1L, PRPS1, STK32A, PFKM, STK31, PIP5K1C, HK1, CDK13, GRK7, MAP3K7, TRIO, PRKG2, SLK, MVK, ACVR2B, PRKD1, VRK1, SRPK1, UCKL1, BMP2K, AURKC, IGF1R, CHUK, MAPKAPK2, CSNK1G1, PSKH2, PAK4, TKFC, RPS6KB2, MYLK, LIMK1, RNASEL, AURKB, GUCY2F, BRDT, PACSIN1, ROR1, FGFR4, PIM1, VRK3, LMTK1, GRK6, MRC2, CDKN3, PCK2, AK5, PIM3, MAP3K11, PIM2, RPS6KB1, GK2, MATK, KIT, PRKACB, FLT4, CDK10, LATS1, SIK2, DGKZ, STK16, LCK, CAMK2A, DDR1, RPS6KA6, LMTK3, CSNK1G3, STK36, BLK, PRKG1, RIOK2, NEK11, JAK2, CDC7, CLK1, FASTK, LRRK1, DAPK2, MKNK2, BUB1B, GRK4, RFK, PAPSS1, CALM1, STK17A, CKB, FRK, ZAP70, ALPK2, IRAK3, DGKH, RIOK3, MAPK13, NTRK3, TAOK2, BRAF, PIK3R4, TIE1, TRPM7, MARK1, MAP2K7, MAP3K2, GALK1, TK1, BCKDK, MAPK9, FLT3, KHK, ABL2, EPHA1, PRKAA1, EPHB1, AKT1, NEK9, MAPK8, PIK3CG, BRD4, MAP3K1, EPHA5, TTBK2, CAMK2B, GK, EPHA10, PAK2, AK3, UHMK1, PRKCE, CAMK1G, CDKL2, PRKDC, KSR1, STK38, SGK2, ERBB3, LIMK2, PXK, DGKG, MAP3K4, PKLR, LATS2, MAP3K10, FN3K, STK32B, SRPK2, MOS, ACVRL1, ETNK2, LTK, TNK1, DBF4, BRD2, TAOK3, MAPK4, RAF1, AKT2, CDK2, NEK2, NEK7, TTBK1, PFKFB1, NEK6, MAP3K8, INSRR, RIPK2, PRKAA2, JAK3, PHKA1, PI4K2B, CSNK2A2, NPR1, CDK11B, ITPKC, MARK3, TXK, EPHB6, MAP3K20, SCYL1, ACVR1C, ALK, RBKS, CDC42BPA, RIPK3, EGFR, AXL, MAPK12, DAPK1, RPS6KA2, PAK5, ADCK5, ERN1, FES, PRKCD, DDR2, PRKCH, EPHB4, DGKB, PHKB, NRK, TAOK1, ULK2, RPS6KC1, STK24, CSNK1E, CAMK2N1, SPHK2, ADK, CKM, CHKA, MAP4K4, DYRK1A, ACVR1B, PFKP, HIPK4, AK7, CDK3, MAST1, GCK, PTK7, PAK3, DYRK4, CERK, EPHA4, MAP2K4, DYRK1B, MAPKAPK3, SPHK1, PRKD3, ULK1, DGKQ, DAPK3, DYRK2, TESK1, HIPK1, RPS6KA3, MAPKAPK5, PLK3, ADCK2, HKDC1, PRKCI, GUCY2C, PNCK, JAK1, NME6, MAPK10, CAMK4, TK2, PLK1, STYK1, DGKD, MAST3, ERBB4, IRAK4, NEK4, ADCK1, TYRO3, ATM, TPK1, RPS6KA1, PCK1, MUSK, YES1, TRPM6, EIF2AK4, TEK, NAGK, CHEK1, CALM3, RET, EPHA7, MAP4K1, MAK, TGFBR1, PINK1, GAK, CAMK2D, MAPK3, ITK, EPHA2, MAP3K14, ROCK2, PRP4K, ERBB2, XYLB, STK25, DCAKD, EPHA8, PDXK, MYO3B, CDC42BPB, CDK7, ITPK1, PRPS2, PDGFRB, PIK3CA, PRKACA, PHKG2, TNIK, STK3, HK3, CDK6, CHEK2, EPHA6, DTYMK, CDK5R1, HUNK, CDK16, STK11, PRKCG, CAMK1, STK10, TLK2, TEX14, COQ8B, ABL1, ITPKB, CKMT2, MELK, DGKE, PIK3CD, DCK, CDK20, CDK17, NME4, PRKCA, EPHB2, PANK2, MAP4K3, NPR2, KDR, PFKFB3, FGFR3, ATR, BUB1, CLK4, GNE, GRK2, STK35, TRRAP, MYLK2, ACVR1, HCK, WEE1, MAST4, ALPK1, PKN1, PFKFB2, MAP3K12, CALM2, MAP4K5, PFKFB4, MARK4, ILK, GALK2, TYK2, MAP2K1, PGK1, BMPR1A, AK2, MARK2, TRIM28, CDKL3, PTK6

Column: CNS-26-297-s004.xlsx-Sheet1-Table_S1_Gene_expression_comparison_of_GSE67089
Caption: The differentially expressed genes were sorted by their fold changes (Figure 1A‐C, and Tables **[Link]**)  Click here for additional data file
Genes (611): PRPS1, DGKQ, DSTYK, CSNK1A1L, CAMK2B, ROCK2, CLK2, ILK, MARK2, CDK5, PI4KA, CALM3, CSNK1E, EPHA3, CILK1, EPHB2, AURKA, CSNK1A1, PTK6, AURKB, PRKAA2, PINK1, DDR1, PANK4, TLK1, LMTK1, PLK1, RFK, TEK, MKNK2, LTK, AK7, STK26, EPHA8, LIMK1, CDK11A, FGFR2, DGKA, ETNK2, MAP4K2, PSKH1, STRADB, BMPR1A, HK1, PRKCG, UGP2, STK33, ALK, FLT1, TAF1, PIM3, IRAK3, PGK2, DYRK4, TRIO, TKFC, CAMK1D, EPHB6, FER, CDK20, MAP3K1, NAGK, SRPK2, RPS6KA2, NRK, WNK4, EEF2K, STK39, RPS6KA6, CAMK1, NEK9, MAPK9, PDGFRA, TTBK1, PRKRA, CDK18, PRKACB, CDK2, SYK, PANK1, PRKCI, OBSCN, MAP2K4, RPS6KA1, DDR2, EGFR, DYRK2, ITPKA, DGKB, SMG1, PRKDC, MAP2K5, ALPK3, ERBB2, MAPK6, GRK4, PRKCQ, LCK, MADD, GRK3, CDK3, CDK12, TWF2, PRKCB, PHKG1, PANK2, NRBP1, CDK15, ZAP70, GRK1, CSNK2A1, TYRO3, PIP5K1C, KHK, CSK, DAPK1, RBKS, NEK2, CDC42BPB, MAPK12, CAMK4, CSNK1G2, TRIM28, PI4K2A, FN3K, IKBKE, NEK1, MET, CAMKK2, MAPKAPK2, EPHB4, CDK16, SNRK, MUSK, COQ8B, STK38, TP53RK, AK1, ADCK2, BTK, HSPB8, PRKD1, NME5, ATM, MAPK13, CDK14, AK4, CDKN3, CSNK1D, ROS1, GRK7, PRKX, AMHR2, CKM, FGFR3, MAP2K1, CDK6, TSSK4, PAK6, SGK2, EIF2AK1, IP6K2, RIOK2, STK31, CHUK, PAK4, PIK3C3, PKN2, PLK4, MAPKAPK5, DGUOK, PLK3, RPS6KC1, ROR1, SHPK, TYK2, PRKCA, ITK, TNK1, PRKACA, PHKA2, EIF2AK3, TNK2, CDKL4, GUCY2D, NTRK3, LRRK2, MARK1, PKN3, INSR, MAP3K4, STK17B, PBK, DAPK3, STK10, HIPK2, TWF1, EPHA1, TSSK6, PIK3R4, GCK, KIT, PFKFB2, STK32A, RIPK4, NTRK1, UNK, BRD2, MAP3K20, PKN1, HASPIN, MAP4K1, MARK3, NEK3, VRK3, WNK1, RPS6KB1, ITPK1, ROR2, BRD4, NME4, NEK8, CDK11B, NME6, GALK1, MAP2K3, MAP3K13, PANK3, STYK1, DCK, CDK19, PKM, TRIB1, MAST3, PIK3CA, NPR2, ADPGK, NME3, TRIB2, PRP4K, CAMK2A, CKMT2, DGKI, PSKH2, ITPKB, PKMYT1, PIM1, BCR, DGKH, PDPK1, FRK, MAPK7, TNIK, PIK3CD, NEK7, PDK2, JAK3, RYK, TSSK3, TEC, COQ8A, MAPK15, IP6K3, ITPKC, FN3KRP, RPS6KB2, STK16, CHEK1, PDIK1L, MAPK8, TRPM6, LRRK1, PCK2, STK24, DTYMK, FGFR4, GSK3A, HUNK, PHKB, ACVR2A, TTN, PACSIN1, CDC42BPA, PRKCZ, EIF2AK4, DGKE, ULK2, PIP4K2C, HKDC1, CSNK1G3, TGFBR1, ATR, MAP3K11, EPHA6, ACVR1C, MAP3K2, ACVR1B, DGKK, RIOK3, LATS1, INSRR, STK17A, AAK1, BUB1, RAF1, STRADA, UCK1, PRKCH, CAMK2D, PFKM, MAP3K14, MYO3A, ABL2, CAMKK1, TLK2, AK5, STK32C, AURKC, RPRD1A, BRSK2, GUCY2F, AK3, MINK1, GALK2, HK2, DYRK1A, KSR1, LMTK3, STK38L, TAOK1, MAP3K5, YES1, KDR, CDKL3, SPHK1, PDK1, KALRN, NEK6, SRC, MAPK11, TEX14, PAPSS1, MAPK1, ANKK1, ACVR1, SLK, IRAK2, PTK2, NUAK1, STK4, PIK3CG, MYO3B, CDK8, FCSK, PMVK, DAPK2, CHEK2, RET, MRC2, TK2, TGFBR2, TESK2, OXSR1, MAP3K10, PFKFB3, UHMK1, PIK3CB, TAOK2, PFKFB1, ACVRL1, PAK2, DCAKD, STK25, HK3, CDK10, CDK13, MST1R, CERT1, MATK, SPHK2, RPS6KA4, MAK, TBK1, GSK3B, IRAK1, ERBB3, CDK7, HIPK1, PAK1, MKNK1, PI4K2B, ADCK5, MOS, TAOK3, PI4KB, CDK4, EPHA5, UCK2, ALPK2, BLK, PRKAA1, CASK, STK32B, TPK1, GUCY2C, PNCK, FLT3, MERTK, MAPK10, PAK3, LIMK2, PTK7, PRKD3, MAP3K8, PRKD2, CDKL2, CDK9, PGK1, NLK, PFKL, MYLK, ADK, CSNK1G1, PRKG2, AKT1, IPMK, ROCK1, MTOR, TTK, IRAK4, FYN, RNASEL, TK1, PIP5K1B, CDK5R1, NEK4, TRPM7, MAP2K7, MAPK4, MAST4, EPHB3, PKLR, FLT4, MAST1, PFKFB4, RIOK1, CDK17, RPS6KA5, HCK, CAMK1G, BUB1B, PHKG2, LMTK2, DGKZ, MVK, TRRAP, BMP2K, TNNI3K, PRKCD, GNE, GUK1, EPHA4, FES, STK3, ETNK1, PIM2, PRKACG, JAK1, PHKA1, RIPK3, BMX, MAP2K2, ERBB4, SGK1, IGF1R, MAP3K6, FGFR1, HIPK3, GK, STK36, CDKL5, NPR1, RPS6KL1, KSR2, MAPK3, WEE1, SRPK3, TTBK2, GK2, LYN, NEK11, EPHB1, PDK3, AXL, CALM1, NME7, CIT, WHR1, NME1, CLK1, MAP4K3, EPHA10, MAP4K4, CHKA, MAP3K3, PXK, DMPK, DBF4, VRK1, GAK, ACVR2B, WNK3, VRK2, PIP5KL1, GRK2, PFKP, ERN1, TAF1L, PIP4K2B, PRKCE, GRK5, MAPK14, SGK3, ALPK1, CMPK1, TRIM33, SCYL1, MAPKAPK3, JAK2, PCK1, PRPS2, NME2, CLK3, PASK, BCKDK, BRDT, STK11, TIE1, MAST2, MARK4, NTRK2, ARAF, SRPK1, PTK2B, EPHA7, TSSK2, PIP5K1A, HIPK4, MAP3K9, SPEG, BMPR2, PDXK, EPHA2, MELK, CSNK2A2, CHKB, GRK6, DCLK1, DGKD, XYLB, RPS6KA3, SCYL3, MAP2K6, CDC7, WNK2, TRIB3, UCKL1, ABL1, ADCK1, DYRK1B, PAK5, CAMK2N1, CDKL1, DYRK3, BRD3, PDGFRB, PRKAR2A, SRMS, PLK2, FASTK, CALM2, PIP4K2A, MAP3K12, MAP3K7, ULK1, TXK, MYLK2, DGKG, TESK1, CKB, LATS2, IKBKB, CLK4, FGR, CERK, BRAF, PRKG1, EIF2AK2, AK2, SIK2, STK35, CAMK2G, AKT3, MASTL, NUAK2, RIPK2, IP6K1, MAP4K5, RIPK1, AKT2, PDK4
